Gene lists read by software from the paper's tables and supplementary files (Rummagene). Names were converted to human gene symbols, whatever the organism studied; row order is not kept.

Genes (33): ALDOC SUCLG2 GALM FBP1 PRPS1L1 PGK2 G6PC1 GYS2 PC AGL GYS1 PDK4 PDK1 UGP2 PGK1 ACO1 FBP2 ALDOB GBE1 GCK PYGM PDK3 FH IDH2 PDK2 ACLY PHKA1 PHKB PHKG1 IDH1 PCK1 HK3 PGM3
Column: cddis2013128a.pdf-3-Unnamed_0

Genes (34): ALDOB ACLY IDH2 GYS2 PGK2 PCK1 IDH1 PGK1 SUCLG2 ACO1 HK2 PC PHKB PDK4 GCK PGM3 GALM ALDOC PDK1 AGL PHKA1 FH FBP2 UGP2 PYGM HK3 PRPS1L1 PDK2 PDK3 PHKG1 G6PC1 FBP1 GYS1 GBE1
Column: cddis2013128a.nxml--Gene
Caption: with glucose metabolism was analyzed in NCS-treated cells using qRT-PCR based metabolism gene array (**Table 1**)  Quantitative real-time PCR to evaluate the relative transcript levels of a panel of genes associated with glucose metabolism in cells treated with NCS or TNFα or both (Fold Change over control)ACLYACO1AGLALDOBALDOCFBP1FBP2FHG6PCGALMGBE1GCKGYS1GYS2HK2HK3IDH1IDH2PCPCK1PDK1PDK2PDK3PDK4PGK1PGK2PGM3PHKA1PHKBPHKG1PRPS1L1PYGMSUCLG2UGP2

Paper: PMC3674344
